Source: Rummagene, which extracts columns of genes from supplementary tables. Genes are given as human symbols even where the study used another organism, and not in the table's order.

Genes (6): BOC, HAPLN3, KDM4B, PLAGL1, STMN1, TESMIN
Column: 41419_2023_5908_MOESM12_ESM.xlsx-All_gene_lists_GMT_13-Unnamed_385
Caption: 2.0-fold change (fc) and adjusted FDR of p < 0.05 (Fig. S1B and Table **S3**)  Table S3

Genes (6): H2AC12, IGFBP4, NR3C2, PRTFDC1, SACK1D, TMPRSS11A
Column: 41419_2023_5908_MOESM12_ESM.xlsx-All_gene_lists_GMT_13-Unnamed_386
Caption: 2.0-fold change (fc) and adjusted FDR of p < 0.05 (Fig. S1B and Table **S3**)  Table S3

Genes (7): CENPU, ELOVL5, EVL, FAM237B, MPZL2, MYH3, NDRG1
Column: 41419_2023_5908_MOESM12_ESM.xlsx-All_gene_lists_GMT_13-Unnamed_387
Caption: 2.0-fold change (fc) and adjusted FDR of p < 0.05 (Fig. S1B and Table **S3**)  Table S3

Genes (7): ABCA6, CRMP1, DGAT2, GPR37, MNMIP1, RAB30, TUBA4A
Column: 41419_2023_5908_MOESM12_ESM.xlsx-All_gene_lists_GMT_13-Unnamed_388
Caption: 2.0-fold change (fc) and adjusted FDR of p < 0.05 (Fig. S1B and Table **S3**)  Table S3

Genes (6): GASK1B, IFIH1, KCNC4, MYCBPAP, PFKP, UNC13D
Column: 41419_2023_5908_MOESM12_ESM.xlsx-All_gene_lists_GMT_13-Unnamed_389
Caption: 2.0-fold change (fc) and adjusted FDR of p < 0.05 (Fig. S1B and Table **S3**)  Table S3

Genes (7): ADGRD1, BCL2A1, DNM1, IQCJ-SCHIP1, IRS1, STYK1, TRPS1
Column: 41419_2023_5908_MOESM12_ESM.xlsx-All_gene_lists_GMT_13-Unnamed_390
Caption: 2.0-fold change (fc) and adjusted FDR of p < 0.05 (Fig. S1B and Table **S3**)  Table S3

Genes (7): CDHR3, EDN1, NEK2, PLSCR4, RTKN2, SOCS2, TOB1
Column: 41419_2023_5908_MOESM12_ESM.xlsx-All_gene_lists_GMT_13-Unnamed_391
Caption: 2.0-fold change (fc) and adjusted FDR of p < 0.05 (Fig. S1B and Table **S3**)  Table S3

Genes (6): ANKS1B, BUB1, HACD1, KIAA1755, NFKBIZ, TPPP3
Column: 41419_2023_5908_MOESM12_ESM.xlsx-All_gene_lists_GMT_13-Unnamed_392
Caption: 2.0-fold change (fc) and adjusted FDR of p < 0.05 (Fig. S1B and Table **S3**)  Table S3

Genes (7): ARSG, ETV7, GPRC5A, JUN, PM20D2, SNCA, STAT1
Column: 41419_2023_5908_MOESM12_ESM.xlsx-All_gene_lists_GMT_13-Unnamed_393
Caption: 2.0-fold change (fc) and adjusted FDR of p < 0.05 (Fig. S1B and Table **S3**)  Table S3

Genes (6): ACACB, IRX5, JAK3, KIF20A, LIMS2, RRM2
Column: 41419_2023_5908_MOESM12_ESM.xlsx-All_gene_lists_GMT_13-Unnamed_394
Caption: 2.0-fold change (fc) and adjusted FDR of p < 0.05 (Fig. S1B and Table **S3**)  Table S3

Genes (7): CBLC, DENND2A, DMD, KIF5C, MPHOSPH6, NDC80, TRIM3
Column: 41419_2023_5908_MOESM12_ESM.xlsx-All_gene_lists_GMT_13-Unnamed_395
Caption: 2.0-fold change (fc) and adjusted FDR of p < 0.05 (Fig. S1B and Table **S3**)  Table S3

Genes (7): CNNM1, GPC2, IFI27, PREX1, RAPGEF3, SYNPO2, TMEM229B
Column: 41419_2023_5908_MOESM12_ESM.xlsx-All_gene_lists_GMT_13-Unnamed_396
Caption: 2.0-fold change (fc) and adjusted FDR of p < 0.05 (Fig. S1B and Table **S3**)  Table S3

Genes (5): ATP6V1C2, EPHA3, KIF18A, NUF2, SSC5D
Column: 41419_2023_5908_MOESM12_ESM.xlsx-All_gene_lists_GMT_13-Unnamed_397
Caption: 2.0-fold change (fc) and adjusted FDR of p < 0.05 (Fig. S1B and Table **S3**)  Table S3

Genes (7): BICC1, CUEDC1, DMD, EPSTI1, FBXO27, NCAPG, RTN1
Column: 41419_2023_5908_MOESM12_ESM.xlsx-All_gene_lists_GMT_13-Unnamed_398
Caption: 2.0-fold change (fc) and adjusted FDR of p < 0.05 (Fig. S1B and Table **S3**)  Table S3

Genes (7): CCL8, CDCA7L, DCHS1, DNAH7, FGF2, KIAA0825, ZNF726
Column: 41419_2023_5908_MOESM12_ESM.xlsx-All_gene_lists_GMT_13-Unnamed_399
Caption: 2.0-fold change (fc) and adjusted FDR of p < 0.05 (Fig. S1B and Table **S3**)  Table S3

Genes (7): GCOM1, LRP8, NFIB, PBX1, PLPP1, PRRG3, UBE2T
Column: 41419_2023_5908_MOESM12_ESM.xlsx-All_gene_lists_GMT_13-Unnamed_400
Caption: 2.0-fold change (fc) and adjusted FDR of p < 0.05 (Fig. S1B and Table **S3**)  Table S3

Genes (6): CCL2, CLCN4, ITGA10, KIF23, PDZRN3, SLC2A10
Column: 41419_2023_5908_MOESM12_ESM.xlsx-All_gene_lists_GMT_13-Unnamed_401
Caption: 2.0-fold change (fc) and adjusted FDR of p < 0.05 (Fig. S1B and Table **S3**)  Table S3

Genes (6): DRC3, LDB2, MID1, NCAM1, SFRP2, UGDH
Column: 41419_2023_5908_MOESM12_ESM.xlsx-All_gene_lists_GMT_13-Unnamed_402
Caption: 2.0-fold change (fc) and adjusted FDR of p < 0.05 (Fig. S1B and Table **S3**)  Table S3

Genes (7): DTX1, GRIN1, KCNJ15, MTFR2, SALL2, SLC7A8, UBE2C
Column: 41419_2023_5908_MOESM12_ESM.xlsx-All_gene_lists_GMT_13-Unnamed_403
Caption: 2.0-fold change (fc) and adjusted FDR of p < 0.05 (Fig. S1B and Table **S3**)  Table S3

Genes (7): BTG2, IGF1R, MT1X, NPR2, PAX6, PRSS23, SLC25A18
Column: 41419_2023_5908_MOESM12_ESM.xlsx-All_gene_lists_GMT_13-Unnamed_404
Caption: 2.0-fold change (fc) and adjusted FDR of p < 0.05 (Fig. S1B and Table **S3**)  Table S3

Genes (7): ADAMTS10, CCDC9B, H2AC16, NPDC1, PHYHD1, QPRT, SLC14A1
Column: 41419_2023_5908_MOESM12_ESM.xlsx-All_gene_lists_GMT_13-Unnamed_405
Caption: 2.0-fold change (fc) and adjusted FDR of p < 0.05 (Fig. S1B and Table **S3**)  Table S3

Genes (6): ARMCX4, BUB1B, PCDHGA1, SHISA6, TMEM101, TP53INP1
Column: 41419_2023_5908_MOESM12_ESM.xlsx-All_gene_lists_GMT_13-Unnamed_406
Caption: 2.0-fold change (fc) and adjusted FDR of p < 0.05 (Fig. S1B and Table **S3**)  Table S3

Genes (7): CNKSR2, PLAG1, SLIT2, SYTL2, TLR8, TOM1L1, ZFP36
Column: 41419_2023_5908_MOESM12_ESM.xlsx-All_gene_lists_GMT_13-Unnamed_407
Caption: 2.0-fold change (fc) and adjusted FDR of p < 0.05 (Fig. S1B and Table **S3**)  Table S3

Genes (6): ADAMTS9, ANK2, CHEK1, L3MBTL4, MAGED2, PCP4L1
Column: 41419_2023_5908_MOESM12_ESM.xlsx-All_gene_lists_GMT_13-Unnamed_408
Caption: 2.0-fold change (fc) and adjusted FDR of p < 0.05 (Fig. S1B and Table **S3**)  Table S3

Genes (7): CEP126, JAM2, KNL1, MOCOS, MTCL1, NUDT12, PCBP3
Column: 41419_2023_5908_MOESM12_ESM.xlsx-All_gene_lists_GMT_13-Unnamed_409
Caption: 2.0-fold change (fc) and adjusted FDR of p < 0.05 (Fig. S1B and Table **S3**)  Table S3

Genes (7): CELSR1, COL27A1, GAS7, JPH1, MLLT6, SLC46A1, TRIM9
Column: 41419_2023_5908_MOESM12_ESM.xlsx-All_gene_lists_GMT_13-Unnamed_410
Caption: 2.0-fold change (fc) and adjusted FDR of p < 0.05 (Fig. S1B and Table **S3**)  Table S3

Genes (7): CDH5, GATA2, NUSAP1, PDGFD, SMIM14, SOX9, SPTBN2
Column: 41419_2023_5908_MOESM12_ESM.xlsx-All_gene_lists_GMT_13-Unnamed_411
Caption: 2.0-fold change (fc) and adjusted FDR of p < 0.05 (Fig. S1B and Table **S3**)  Table S3

Genes (7): ALDH1A3, EAF2, F2RL2, FBXL7, IL4I1, MMP19, ZNF521
Column: 41419_2023_5908_MOESM12_ESM.xlsx-All_gene_lists_GMT_13-Unnamed_412
Caption: 2.0-fold change (fc) and adjusted FDR of p < 0.05 (Fig. S1B and Table **S3**)  Table S3

Genes (7): BEND4, CFAP157, DIO1, HASPIN, POU6F1, SLC2A1, ZACN
Column: 41419_2023_5908_MOESM12_ESM.xlsx-All_gene_lists_GMT_13-Unnamed_413
Caption: 2.0-fold change (fc) and adjusted FDR of p < 0.05 (Fig. S1B and Table **S3**)  Table S3

Genes (6): AGBL4, IL32, NXPH3, OPN3, SPRY2, ZNF467
Column: 41419_2023_5908_MOESM12_ESM.xlsx-All_gene_lists_GMT_13-Unnamed_414
Caption: 2.0-fold change (fc) and adjusted FDR of p < 0.05 (Fig. S1B and Table **S3**)  Table S3

Genes (6): KIF2C, NAGS, RUMY1, SLC2A5, STON2, TJP3
Column: 41419_2023_5908_MOESM12_ESM.xlsx-All_gene_lists_GMT_13-Unnamed_415
Caption: 2.0-fold change (fc) and adjusted FDR of p < 0.05 (Fig. S1B and Table **S3**)  Table S3

Genes (7): ANXA9, B3GNT7, CD7, DTL, MMP17, PEAR1, PLEKHF2
Column: 41419_2023_5908_MOESM12_ESM.xlsx-All_gene_lists_GMT_13-Unnamed_416
Caption: 2.0-fold change (fc) and adjusted FDR of p < 0.05 (Fig. S1B and Table **S3**)  Table S3

Genes (7): C1orf21, FAM241A, H1-5, PCSK6, SHE, SKA3, ZNF454
Column: 41419_2023_5908_MOESM12_ESM.xlsx-All_gene_lists_GMT_13-Unnamed_417
Caption: 2.0-fold change (fc) and adjusted FDR of p < 0.05 (Fig. S1B and Table **S3**)  Table S3

Genes (6): C1QTNF1, CYP39A1, ENTPD8, FLRT2, THSD1, ZC3H12D
Column: 41419_2023_5908_MOESM12_ESM.xlsx-All_gene_lists_GMT_13-Unnamed_418
Caption: 2.0-fold change (fc) and adjusted FDR of p < 0.05 (Fig. S1B and Table **S3**)  Table S3

Genes (7): CDCA5, CNTN3, COLGALT2, HAPLN3, OAF, RHOB, SLC7A14
Column: 41419_2023_5908_MOESM12_ESM.xlsx-All_gene_lists_GMT_13-Unnamed_419
Caption: 2.0-fold change (fc) and adjusted FDR of p < 0.05 (Fig. S1B and Table **S3**)  Table S3

Genes (7): ADRA2A, ATOSA, H2BC14, LRRC56, MELTF, MPZL2, SOBP
Column: 41419_2023_5908_MOESM12_ESM.xlsx-All_gene_lists_GMT_13-Unnamed_420
Caption: 2.0-fold change (fc) and adjusted FDR of p < 0.05 (Fig. S1B and Table **S3**)  Table S3

Genes (7): ACOT4, DGAT2, PDE4A, STARD10, TMSB15C, WNK3, ZMYND10
Column: 41419_2023_5908_MOESM12_ESM.xlsx-All_gene_lists_GMT_13-Unnamed_421
Caption: 2.0-fold change (fc) and adjusted FDR of p < 0.05 (Fig. S1B and Table **S3**)  Table S3

Genes (7): CCNB1, CCNE1, DLC1, IFIH1, MRPS30, RETREG1, RMND1
Column: 41419_2023_5908_MOESM12_ESM.xlsx-All_gene_lists_GMT_13-Unnamed_422
Caption: 2.0-fold change (fc) and adjusted FDR of p < 0.05 (Fig. S1B and Table **S3**)  Table S3

Genes (7): COL16A1, DCPH1, DNAJC6, GBP1, MCCC2, PRC1, VILL
Column: 41419_2023_5908_MOESM12_ESM.xlsx-All_gene_lists_GMT_13-Unnamed_423
Caption: 2.0-fold change (fc) and adjusted FDR of p < 0.05 (Fig. S1B and Table **S3**)  Table S3

Genes (6): CYB5A, DNAI7, HIC1, KHDRBS3, PLAT, RAD54L
Column: 41419_2023_5908_MOESM12_ESM.xlsx-All_gene_lists_GMT_13-Unnamed_424
Caption: 2.0-fold change (fc) and adjusted FDR of p < 0.05 (Fig. S1B and Table **S3**)  Table S3

Genes (7): CIB2, CXXC5, FCGR3A, IFITM10, SHANK3, SLC16A5, TNFRSF21
Column: 41419_2023_5908_MOESM12_ESM.xlsx-All_gene_lists_GMT_13-Unnamed_425
Caption: 2.0-fold change (fc) and adjusted FDR of p < 0.05 (Fig. S1B and Table **S3**)  Table S3

Genes (7): CHPT1, DIPK2B, MEI1, MND1, VASH2, XBP1, ZMAT1
Column: 41419_2023_5908_MOESM12_ESM.xlsx-All_gene_lists_GMT_13-Unnamed_426
Caption: 2.0-fold change (fc) and adjusted FDR of p < 0.05 (Fig. S1B and Table **S3**)  Table S3

Genes (6): HCAR1, NFATC1, SLC39A4, TCF7L1, TMEM269, TSC22D3
Column: 41419_2023_5908_MOESM12_ESM.xlsx-All_gene_lists_GMT_13-Unnamed_427
Caption: 2.0-fold change (fc) and adjusted FDR of p < 0.05 (Fig. S1B and Table **S3**)  Table S3

Genes (7): ASPG, CDYL2, CSRNP3, DDIAS, EVA1C, GRIN2B, SPC24
Column: 41419_2023_5908_MOESM12_ESM.xlsx-All_gene_lists_GMT_13-Unnamed_428
Caption: 2.0-fold change (fc) and adjusted FDR of p < 0.05 (Fig. S1B and Table **S3**)  Table S3

Genes (7): CCNO, HACD1, MGAT3, SGK3, SHROOM3, STARD9, TMSB15B
Column: 41419_2023_5908_MOESM12_ESM.xlsx-All_gene_lists_GMT_13-Unnamed_429
Caption: 2.0-fold change (fc) and adjusted FDR of p < 0.05 (Fig. S1B and Table **S3**)  Table S3

Genes (7): FAM47E, H2BC13, KLHL29, NEGR1, NPFFR1, PM20D2, UGCG
Column: 41419_2023_5908_MOESM12_ESM.xlsx-All_gene_lists_GMT_13-Unnamed_430
Caption: 2.0-fold change (fc) and adjusted FDR of p < 0.05 (Fig. S1B and Table **S3**)  Table S3

Genes (6): CARD10, DEPDC1B, LASP1, RHOV, TCEAL1, TLL1
Column: 41419_2023_5908_MOESM12_ESM.xlsx-All_gene_lists_GMT_13-Unnamed_431
Caption: 2.0-fold change (fc) and adjusted FDR of p < 0.05 (Fig. S1B and Table **S3**)  Table S3

Genes (6): CFAP69, CNNM1, GPR156, NCAPH, NR4A2, OMD
Column: 41419_2023_5908_MOESM12_ESM.xlsx-All_gene_lists_GMT_13-Unnamed_432
Caption: 2.0-fold change (fc) and adjusted FDR of p < 0.05 (Fig. S1B and Table **S3**)  Table S3

Genes (6): GALNT7, GIPR, ME3, PTTG1, SLC22A3, TYMS
Column: 41419_2023_5908_MOESM12_ESM.xlsx-All_gene_lists_GMT_13-Unnamed_433
Caption: 2.0-fold change (fc) and adjusted FDR of p < 0.05 (Fig. S1B and Table **S3**)  Table S3

Genes (6): ATP6V1C2, E2F1, IL34, SVEP1, WWP1, ZFHX4
Column: 41419_2023_5908_MOESM12_ESM.xlsx-All_gene_lists_GMT_13-Unnamed_434
Caption: 2.0-fold change (fc) and adjusted FDR of p < 0.05 (Fig. S1B and Table **S3**)  Table S3

Genes (6): CCNG2, CYP26B1, IL2RA, IL6ST, PALM, PDK1
Column: 41419_2023_5908_MOESM12_ESM.xlsx-All_gene_lists_GMT_13-Unnamed_435
Caption: 2.0-fold change (fc) and adjusted FDR of p < 0.05 (Fig. S1B and Table **S3**)  Table S3

Genes (6): B4GALT6, CCL8, DAPP1, GPRC5C, OBSCN, SPEF2
Column: 41419_2023_5908_MOESM12_ESM.xlsx-All_gene_lists_GMT_13-Unnamed_436
Caption: 2.0-fold change (fc) and adjusted FDR of p < 0.05 (Fig. S1B and Table **S3**)  Table S3

Genes (6): ECT2, FLT3, NFIB, OGN, TMCC2, ZNF516
Column: 41419_2023_5908_MOESM12_ESM.xlsx-All_gene_lists_GMT_13-Unnamed_437
Caption: 2.0-fold change (fc) and adjusted FDR of p < 0.05 (Fig. S1B and Table **S3**)  Table S3

Genes (6): BBOF1, CLSPN, IQUB, LMNB1, MAP2, PCDH19
Column: 41419_2023_5908_MOESM12_ESM.xlsx-All_gene_lists_GMT_13-Unnamed_438
Caption: 2.0-fold change (fc) and adjusted FDR of p < 0.05 (Fig. S1B and Table **S3**)  Table S3

Genes (6): DEPP1, ELAPOR2, GPD1L, SCML2, STEAP2, XRCC2
Column: 41419_2023_5908_MOESM12_ESM.xlsx-All_gene_lists_GMT_13-Unnamed_439
Caption: 2.0-fold change (fc) and adjusted FDR of p < 0.05 (Fig. S1B and Table **S3**)  Table S3

Genes (6): CPEB2, ENPP5, FPR3, H2BC10, JAKMIP3, UBASH3B
Column: 41419_2023_5908_MOESM12_ESM.xlsx-All_gene_lists_GMT_13-Unnamed_440
Caption: 2.0-fold change (fc) and adjusted FDR of p < 0.05 (Fig. S1B and Table **S3**)  Table S3

Genes (6): CCDC9B, FGD3, SERPINE2, ST6GAL1, TANC2, WTIP
Column: 41419_2023_5908_MOESM12_ESM.xlsx-All_gene_lists_GMT_13-Unnamed_441
Caption: 2.0-fold change (fc) and adjusted FDR of p < 0.05 (Fig. S1B and Table **S3**)  Table S3

Genes (6): ASTN2, GLIPR1L2, JPT1, ORC1, TMEM144, WIPF3
Column: 41419_2023_5908_MOESM12_ESM.xlsx-All_gene_lists_GMT_13-Unnamed_442
Caption: 2.0-fold change (fc) and adjusted FDR of p < 0.05 (Fig. S1B and Table **S3**)  Table S3

Genes (5): FSCN1, IL17RD, SIGLEC15, SLC1A4, TK1
Column: 41419_2023_5908_MOESM12_ESM.xlsx-All_gene_lists_GMT_13-Unnamed_443
Caption: 2.0-fold change (fc) and adjusted FDR of p < 0.05 (Fig. S1B and Table **S3**)  Table S3

Genes (5): CDO1, CFI, KPNA2, PNPLA4, SOX5
Column: 41419_2023_5908_MOESM12_ESM.xlsx-All_gene_lists_GMT_13-Unnamed_444
Caption: 2.0-fold change (fc) and adjusted FDR of p < 0.05 (Fig. S1B and Table **S3**)  Table S3

Genes (6): BNIPL, DHCR7, RAB17, SEMA6A, SLC6A9, WNK2
Column: 41419_2023_5908_MOESM12_ESM.xlsx-All_gene_lists_GMT_13-Unnamed_445
Caption: 2.0-fold change (fc) and adjusted FDR of p < 0.05 (Fig. S1B and Table **S3**)  Table S3

Genes (6): GINS1, KCNJ11, KLHDC9, L3MBTL4, LRIG1, NES
Column: 41419_2023_5908_MOESM12_ESM.xlsx-All_gene_lists_GMT_13-Unnamed_446
Caption: 2.0-fold change (fc) and adjusted FDR of p < 0.05 (Fig. S1B and Table **S3**)  Table S3

Genes (6): CDC45, LZTS3, MOCOS, SCN4B, SFXN2, SPTBN4
Column: 41419_2023_5908_MOESM12_ESM.xlsx-All_gene_lists_GMT_13-Unnamed_447
Caption: 2.0-fold change (fc) and adjusted FDR of p < 0.05 (Fig. S1B and Table **S3**)  Table S3

Genes (6): ABCC2, AKR1C3, LRRN4CL, MPP2, PLCD4, SOX9
Column: 41419_2023_5908_MOESM12_ESM.xlsx-All_gene_lists_GMT_13-Unnamed_449
Caption: 2.0-fold change (fc) and adjusted FDR of p < 0.05 (Fig. S1B and Table **S3**)  Table S3

Genes (6): BSN, DNAH2, ELOVL7, EMX1, GTSE1, TPRN
Column: 41419_2023_5908_MOESM12_ESM.xlsx-All_gene_lists_GMT_13-Unnamed_450
Caption: 2.0-fold change (fc) and adjusted FDR of p < 0.05 (Fig. S1B and Table **S3**)  Table S3

Genes (6): ASPN, FZD7, MEGF9, P2RY6, RUMY2, SLIT3
Column: 41419_2023_5908_MOESM12_ESM.xlsx-All_gene_lists_GMT_13-Unnamed_451
Caption: 2.0-fold change (fc) and adjusted FDR of p < 0.05 (Fig. S1B and Table **S3**)  Table S3

Genes (6): ALDH1A3, ENPP1, MACROH2A2, SLC19A2, TCEAL3, TROAP
Column: 41419_2023_5908_MOESM12_ESM.xlsx-All_gene_lists_GMT_13-Unnamed_452
Caption: 2.0-fold change (fc) and adjusted FDR of p < 0.05 (Fig. S1B and Table **S3**)  Table S3

Genes (6): CCNA2, CERS6, PDLIM4, TMEM132A, TUBA4A, ZNF214
Column: 41419_2023_5908_MOESM12_ESM.xlsx-All_gene_lists_GMT_13-Unnamed_453
Caption: 2.0-fold change (fc) and adjusted FDR of p < 0.05 (Fig. S1B and Table **S3**)  Table S3

Genes (6): C1QTNF7, CD80, ITIH5, MSI2, SLC2A1, UNC13D
Column: 41419_2023_5908_MOESM12_ESM.xlsx-All_gene_lists_GMT_13-Unnamed_454
Caption: 2.0-fold change (fc) and adjusted FDR of p < 0.05 (Fig. S1B and Table **S3**)  Table S3

Genes (5): AURKB, EMCN, EPHA4, LOC102723451, OPN3
Column: 41419_2023_5908_MOESM12_ESM.xlsx-All_gene_lists_GMT_13-Unnamed_455
Caption: 2.0-fold change (fc) and adjusted FDR of p < 0.05 (Fig. S1B and Table **S3**)  Table S3

Genes (6): ABRACL, KIF16B, QDPR, SLC12A2, TPX2, TRPM6
Column: 41419_2023_5908_MOESM12_ESM.xlsx-All_gene_lists_GMT_13-Unnamed_457
Caption: 2.0-fold change (fc) and adjusted FDR of p < 0.05 (Fig. S1B and Table **S3**)  Table S3

Genes (6): ITM2C, KIF2C, PLCG2, RYR2, USH2A, ZNF587
Column: 41419_2023_5908_MOESM12_ESM.xlsx-All_gene_lists_GMT_13-Unnamed_458
Caption: 2.0-fold change (fc) and adjusted FDR of p < 0.05 (Fig. S1B and Table **S3**)  Table S3

Genes (6): B3GNT7, IFI30, OSR2, RIMS3, WNT5A, ZNF814
Column: 41419_2023_5908_MOESM12_ESM.xlsx-All_gene_lists_GMT_13-Unnamed_459
Caption: 2.0-fold change (fc) and adjusted FDR of p < 0.05 (Fig. S1B and Table **S3**)  Table S3

Genes (6): FCRLA, MYLK4, PODN, RABEP1, TLE1, ZNF497
Column: 41419_2023_5908_MOESM12_ESM.xlsx-All_gene_lists_GMT_13-Unnamed_460
Caption: 2.0-fold change (fc) and adjusted FDR of p < 0.05 (Fig. S1B and Table **S3**)  Table S3

Genes (6): BLM, CHDH, MELTF, MYO5C, SH3TC2, SLC18A2
Column: 41419_2023_5908_MOESM12_ESM.xlsx-All_gene_lists_GMT_13-Unnamed_461
Caption: 2.0-fold change (fc) and adjusted FDR of p < 0.05 (Fig. S1B and Table **S3**)  Table S3

Genes (6): FAM234B, KIF11, LANCL3, RALGPS2, SEC14L2, WNK3
Column: 41419_2023_5908_MOESM12_ESM.xlsx-All_gene_lists_GMT_13-Unnamed_462
Caption: 2.0-fold change (fc) and adjusted FDR of p < 0.05 (Fig. S1B and Table **S3**)  Table S3

Genes (5): CCNE1, EBF4, ERBB3, GGCT, VLDLR
Column: 41419_2023_5908_MOESM12_ESM.xlsx-All_gene_lists_GMT_13-Unnamed_463
Caption: 2.0-fold change (fc) and adjusted FDR of p < 0.05 (Fig. S1B and Table **S3**)  Table S3

Genes (6): APBB2, DNAJC6, NPAS2, RASEF, TMEM123, TMPRSS6
Column: 41419_2023_5908_MOESM12_ESM.xlsx-All_gene_lists_GMT_13-Unnamed_464
Caption: 2.0-fold change (fc) and adjusted FDR of p < 0.05 (Fig. S1B and Table **S3**)  Table S3

Genes (5): ANGPT1, CENPN, CIB2, PPM1J, ZNF652
Column: 41419_2023_5908_MOESM12_ESM.xlsx-All_gene_lists_GMT_13-Unnamed_465
Caption: 2.0-fold change (fc) and adjusted FDR of p < 0.05 (Fig. S1B and Table **S3**)  Table S3

Genes (5): CTSC, GDAP1L1, LAMP5, MAD2L1, NYNRIN
Column: 41419_2023_5908_MOESM12_ESM.xlsx-All_gene_lists_GMT_13-Unnamed_466
Caption: 2.0-fold change (fc) and adjusted FDR of p < 0.05 (Fig. S1B and Table **S3**)  Table S3

Genes (5): FAT1, FRS2, H2BC11, KIF18B, MAB21L1
Column: 41419_2023_5908_MOESM12_ESM.xlsx-All_gene_lists_GMT_13-Unnamed_467
Caption: 2.0-fold change (fc) and adjusted FDR of p < 0.05 (Fig. S1B and Table **S3**)  Table S3

Genes (5): CHST2, H4C3, HMCN2, MREG, VASH2
Column: 41419_2023_5908_MOESM12_ESM.xlsx-All_gene_lists_GMT_13-Unnamed_468
Caption: 2.0-fold change (fc) and adjusted FDR of p < 0.05 (Fig. S1B and Table **S3**)  Table S3

Genes (6): ABI3BP, CD109, CKS2, PRRT2, S100A11, ZNF587B
Column: 41419_2023_5908_MOESM12_ESM.xlsx-All_gene_lists_GMT_13-Unnamed_469
Caption: 2.0-fold change (fc) and adjusted FDR of p < 0.05 (Fig. S1B and Table **S3**)  Table S3

Genes (6): BCAS4, HJURP, LRP4, PLIN2, RHBDL2, RUNX1T1
Column: 41419_2023_5908_MOESM12_ESM.xlsx-All_gene_lists_GMT_13-Unnamed_470
Caption: 2.0-fold change (fc) and adjusted FDR of p < 0.05 (Fig. S1B and Table **S3**)  Table S3

Genes (6): CYB5R2, ENO1, FRMPD2, SLC22A5, TCF7L1, ZSWIM5
Column: 41419_2023_5908_MOESM12_ESM.xlsx-All_gene_lists_GMT_13-Unnamed_471
Caption: 2.0-fold change (fc) and adjusted FDR of p < 0.05 (Fig. S1B and Table **S3**)  Table S3

Genes (6): BMP4, IMPA2, KDM4B, NPFFR1, TICRR, TXNDC16
Column: 41419_2023_5908_MOESM12_ESM.xlsx-All_gene_lists_GMT_13-Unnamed_472
Caption: 2.0-fold change (fc) and adjusted FDR of p < 0.05 (Fig. S1B and Table **S3**)  Table S3

Genes (5): CCDC150, FABP5, IGSF21, NCR3LG1, SAMD9
Column: 41419_2023_5908_MOESM12_ESM.xlsx-All_gene_lists_GMT_13-Unnamed_473
Caption: 2.0-fold change (fc) and adjusted FDR of p < 0.05 (Fig. S1B and Table **S3**)  Table S3

Genes (6): ANGPTL1, PDE11A, RHOV, SETBP1, STIL, TMEM45A
Column: 41419_2023_5908_MOESM12_ESM.xlsx-All_gene_lists_GMT_13-Unnamed_474
Caption: 2.0-fold change (fc) and adjusted FDR of p < 0.05 (Fig. S1B and Table **S3**)  Table S3

Genes (5): CDK6, FAM131B, FMN1, GCH1, GPR156
Column: 41419_2023_5908_MOESM12_ESM.xlsx-All_gene_lists_GMT_13-Unnamed_475
Caption: 2.0-fold change (fc) and adjusted FDR of p < 0.05 (Fig. S1B and Table **S3**)  Table S3

Genes (5): E2F8, ETNK2, FANCA, IGFBP4, KIAA1549L
Column: 41419_2023_5908_MOESM12_ESM.xlsx-All_gene_lists_GMT_13-Unnamed_476
Caption: 2.0-fold change (fc) and adjusted FDR of p < 0.05 (Fig. S1B and Table **S3**)  Table S3

Genes (5): CTSF, IDH2, IQGAP3, RNF150, ST6GAL2
Column: 41419_2023_5908_MOESM12_ESM.xlsx-All_gene_lists_GMT_13-Unnamed_477
Caption: 2.0-fold change (fc) and adjusted FDR of p < 0.05 (Fig. S1B and Table **S3**)  Table S3

Genes (6): MFGE8, P2RY12, PDE2A, PIF1, RBM47, USP18
Column: 41419_2023_5908_MOESM12_ESM.xlsx-All_gene_lists_GMT_13-Unnamed_478
Caption: 2.0-fold change (fc) and adjusted FDR of p < 0.05 (Fig. S1B and Table **S3**)  Table S3

Genes (5): CENPI, FRMD3, RAI2, SCARA3, SPRED2
Column: 41419_2023_5908_MOESM12_ESM.xlsx-All_gene_lists_GMT_13-Unnamed_479
Caption: 2.0-fold change (fc) and adjusted FDR of p < 0.05 (Fig. S1B and Table **S3**)  Table S3

Genes (6): CACNA1G, EPHA2, SHCBP1, TCTN1, TMCC2, ZNF709
Column: 41419_2023_5908_MOESM12_ESM.xlsx-All_gene_lists_GMT_13-Unnamed_480
Caption: 2.0-fold change (fc) and adjusted FDR of p < 0.05 (Fig. S1B and Table **S3**)  Table S3

Genes (6): CFAP70, FUT8, GPRC5B, MSANTD1, SAPCD2, TFRC
Column: 41419_2023_5908_MOESM12_ESM.xlsx-All_gene_lists_GMT_13-Unnamed_481
Caption: 2.0-fold change (fc) and adjusted FDR of p < 0.05 (Fig. S1B and Table **S3**)  Table S3

Genes (5): CACNA1F, CDCP1, CHML, MAP2, MBOAT1
Column: 41419_2023_5908_MOESM12_ESM.xlsx-All_gene_lists_GMT_13-Unnamed_482
Caption: 2.0-fold change (fc) and adjusted FDR of p < 0.05 (Fig. S1B and Table **S3**)  Table S3

Genes (5): GNA15, HILPDA, POLQ, RBMS3, RSPH1
Column: 41419_2023_5908_MOESM12_ESM.xlsx-All_gene_lists_GMT_13-Unnamed_483
Caption: 2.0-fold change (fc) and adjusted FDR of p < 0.05 (Fig. S1B and Table **S3**)  Table S3

Genes (5): CFAP43, DBNDD2, LGALS9, S100A6, SGO1
Column: 41419_2023_5908_MOESM12_ESM.xlsx-All_gene_lists_GMT_13-Unnamed_484
Caption: 2.0-fold change (fc) and adjusted FDR of p < 0.05 (Fig. S1B and Table **S3**)  Table S3

Genes (5): FANCI, GLRB, H2BC17, PDE9A, TMEM229B
Column: 41419_2023_5908_MOESM12_ESM.xlsx-All_gene_lists_GMT_13-Unnamed_485
Caption: 2.0-fold change (fc) and adjusted FDR of p < 0.05 (Fig. S1B and Table **S3**)  Table S3

Genes (5): BEGAIN, HK3, PBOV1, RPP25, SGO2
Column: 41419_2023_5908_MOESM12_ESM.xlsx-All_gene_lists_GMT_13-Unnamed_486
Caption: 2.0-fold change (fc) and adjusted FDR of p < 0.05 (Fig. S1B and Table **S3**)  Table S3

Genes (5): GRM6, RACGAP1, SYTL4, TMC4, UBASH3B
Column: 41419_2023_5908_MOESM12_ESM.xlsx-All_gene_lists_GMT_13-Unnamed_487
Caption: 2.0-fold change (fc) and adjusted FDR of p < 0.05 (Fig. S1B and Table **S3**)  Table S3

Genes (5): ADGRL2, CCN1, CKAP2L, DNMT3B, HPGDS
Column: 41419_2023_5908_MOESM12_ESM.xlsx-All_gene_lists_GMT_13-Unnamed_489
Caption: 2.0-fold change (fc) and adjusted FDR of p < 0.05 (Fig. S1B and Table **S3**)  Table S3

Genes (5): ABCG2, KSR2, PITPNM2, ZNF367, ZWINT
Column: 41419_2023_5908_MOESM12_ESM.xlsx-All_gene_lists_GMT_13-Unnamed_490
Caption: 2.0-fold change (fc) and adjusted FDR of p < 0.05 (Fig. S1B and Table **S3**)  Table S3

Genes (5): EFCAB12, GPR162, H4C11, SLC2A5, SRD5A3
Column: 41419_2023_5908_MOESM12_ESM.xlsx-All_gene_lists_GMT_13-Unnamed_491
Caption: 2.0-fold change (fc) and adjusted FDR of p < 0.05 (Fig. S1B and Table **S3**)  Table S3

Genes (5): BRCA2, CDON, DCLK1, KIF4A, RUNX3
Column: 41419_2023_5908_MOESM12_ESM.xlsx-All_gene_lists_GMT_13-Unnamed_493
Caption: 2.0-fold change (fc) and adjusted FDR of p < 0.05 (Fig. S1B and Table **S3**)  Table S3

Genes (5): PLEKHF1, SELENOP, TMEM232, TTYH3, WIPF3
Column: 41419_2023_5908_MOESM12_ESM.xlsx-All_gene_lists_GMT_13-Unnamed_495
Caption: 2.0-fold change (fc) and adjusted FDR of p < 0.05 (Fig. S1B and Table **S3**)  Table S3

Genes (5): CHST3, FSCN1, HMGCS1, PLSCR4, SMIM34
Column: 41419_2023_5908_MOESM12_ESM.xlsx-All_gene_lists_GMT_13-Unnamed_496
Caption: 2.0-fold change (fc) and adjusted FDR of p < 0.05 (Fig. S1B and Table **S3**)  Table S3

Genes (5): ASB13, DIAPH3, LOC112694756, PGK1, TAF4B
Column: 41419_2023_5908_MOESM12_ESM.xlsx-All_gene_lists_GMT_13-Unnamed_497
Caption: 2.0-fold change (fc) and adjusted FDR of p < 0.05 (Fig. S1B and Table **S3**)  Table S3

Genes (178): ABAT, ABCC3, ABTB3, ADGRF1, AFF3, AGR3, ANP32E, APBB2, ART3, ATL2, ATP6V1C2, B3GNT5, BCL2, BLACAT1, BTG3, C1orf226, C21orf91, C5AR2, CA12, CACNB1, CCDC170, CCDC74A, CCDC74B, CDCA2, CDK12, CDR2L, CEACAM6, CES1, CFAP46, CGAS, CHI3L2, CLCA2, CLEC3A, CLSTN2, COL13A1, COL22A1, COL9A3, CPLX1, CRISP3, CRYAB, CWC25, CXCL16, CXCL17, CXXC5, DCDC1, DNALI1, DOK7, DSC2, DUSP6, ELF5, ELOVL2, EPOP, ERBB2, ERBB4, ESR1, EVL, FAM171A1, FBXL20, FGG, FOXC1, FSIP1, FZD7, GABRP, GATA3, GCNT2, GFRA1, GPT2, GRB7, GREB1, GRPR, GSDMB, GSTP1, HERC5, HORMAD1, IFIH1, IL6ST, KCNK15, KCNK5, KDM4B, KMO, KYNU, L3MBTL4, LASP1, LASP1NB, LONRF2, LONRF3, MAB21L4, MALL, MAP3K21, MAPT, MCCC1, MED1, MED24, MELTF, MFSD2A, MGAM2, MIEN1, MLLT6, MMP7, MNX1, MRPL45, NANOS1, NAT1, NCMAP, NEK10, NEUROD2, NFIB, NKAIN1, NOS1AP, NXNL2, ORMDL3, PAPSS1, PCGF2, PGAP3, PGR, PHGDH, PIP4K2B, PLCG2, PM20D2, PNMT, PPP1R1B, PRKX, PROB1, PSMD3, RAB6C, RASD2, RBM24, RERG, RGS22, RIMS4, RNF182, ROPN1B, RPL19, RPL23, RTP4, S100A7, S100A7A, S100A8, SACK1A, SCUBE2, SEMA3B, SFT2D2, SLC25A37, SLC7A2, SNPH, SOCS7, SOX10, SOX6, SPATA24, SPATA46, SPNS2, SRARP, ST8SIA1, STARD3, STOX2, SUSD3, SYBU, SYNM, SYT16, TANK, TBC1D9, TCAP, TFF1, THSD4, TMCC2, TMEM40, TMEM86A, TMPRSS4, TNFAIP1, TP53BP2, TPBG, UGT8, WNK3, WWP1, ZIC1, ZIC4, ZNF516, ZNF552
Column: 41419_2023_5908_MOESM14_ESM.xlsx-SIMCA-Table_S5_VIP_score_for_each_BC_molecular_subtype_based_on_OPLS-DA; 41419_2023_5908_MOESM13_ESM.xlsx-MarkerGenes-Unnamed_1
Caption: with the top ten predictors illustrated in Fig. 3C and are listed in Table **S5**  Table S5

Paper: PMC10338679 (part 5 of 9)
